Paper: PMC5963087
Gene lists read by software from the paper's tables and supplementary files (Rummagene). Names were converted to human gene symbols, whatever the organism studied; row order is not kept.

Column: fgene-09-00165.nxml--Gene
Caption: of 25 passed filter genes were performed by DESeq2. Results were listed in Table **3**  The differential gene expression in two centrifugal forces analyzed by DESeq2 (3,500 vs. 1,600 g followed by 16,000 g)MYCHIF1ACCND1AESCCND2CEACAM5CTNNB1DAAM1PLAURDVL1CSNK2A1CTNNBIP1MAPK8PTGS2S100A4CTSBGSK3BEP300CTBP1ID2CSNK1A1LEF1CEACAM1TCF7RHOA
Genes (23): WNT5B, WNT4, IL6, SOX17, AXIN1, SFRP2, WNT2B, SFRP4, AXIN2, PRICKLE1, FZD9, TCF7L1, FRZB, FOSL1, WNT10A, WNT7B, LRP6, TBP, SFRP1, WIF1, BIRC5, PORCN, NANOG

Column: fgene-09-00165.nxml--Gene_ID
Genes (25): HIF1A, DAAM1, ID2, MAPK8, CEACAM5, PTGS2, CTBP1, CCND1, GSK3B, LEF1, CSNK2A1, CTNNBIP1, TLE5, MYC, PLAUR, EP300, CTSB, CCND2, RHOA, TCF7, DVL1, CTNNB1, CEACAM1, S100A4, CSNK1A1
